Paper: PMC4910045
Source: Rummagene, which extracts columns of genes from supplementary tables. Genes are given as human symbols even where the study used another organism, and not in the table's order.

Column: srep27887.nxml--Gene_ofinterest
Caption: the 15 SNPs tested was associated with time-to-type 1 diabetes in the entire cohort (**Table 4**)  Primary statistical analysis of type 1 diabetesC1qCCD21C4BPAC2C4C5ITGAMC3
Genes (7): C5 C3 C2 CR2 C4BPA C4A ITGAM
